Paper: PMC12869252 (part 2 of 12)
Gene lists read by software from the paper's tables and supplementary files (Rummagene). Names were converted to human gene symbols, whatever the organism studied; row order is not kept.

Column: mmc1.xlsx-ST8-Unnamed_102
Genes (47): PROCR SLC1A4 ERCC1 ARHGAP30 GTF2IRD1 PTTG1 KHDC3L PPT1 CACNB1 MFAP3 PAIP2B PTPN6 EPCAM PDE4D REXO2 ITGAX AMIGO1 NEDD4L TMEM25 ARG2 ZNF75D B3GAT3 DCUN1D2 NUBP1 CALY ATP6V1G2 GP2 ITIH5 GIPR C9orf40 MATN3 PNMA2 HDAC8 RPGR CD3G SRC NPHS1 MORN4 EVI2B DCDC2C KLK1 ARB2A IL2RB KCNC4 TG WFDC1 GSTT2B

Column: mmc1.xlsx-ST8-Unnamed_103
Genes (48): CACNA1C PLA2G1B CYTH3 SPTBN2 PTTG1 FLT3LG SH3BGRL2 SLC16A1 MAG GP2 PDIA2 CRYZL1 MUC2 JMJD1C EPCAM PKLR INPP5J MYOM3 ROBO4 FAM171A2 TMEM132A PAFAH1B3 CCDC50 REXO2 NRXN3 PRKCQ ARHGAP30 PROCR DTX2 DOCK9 RNF4 GFOD2 CACNB1 PRL B3GAT3 TSLP VWA5A PCDH17 DNAJA4 RUVBL1 MATN3 PGM2 CALY TNPO1 IFIT1 SNX18 HTRA2 OFD1

Column: mmc1.xlsx-ST8-Unnamed_104
Genes (49): GSAP MYL4 PPM1B RUVBL1 XPNPEP2 FGF9 PDE4D RNF4 TEX101 SMPDL3B MAG HK2 KDM3A PIBF1 DSG4 TNPO1 IL20RB SFTPD PLB1 MATN3 MTR AOC1 PGM2 CASP4 ZNF75D KLK12 SRC DKK1 GIPR REXO2 GPA33 CALY PDE1C CEP164 UGDH IGHMBP2 ROBO4 TG TMEM25 CACNB1 SAG KLK1 DNM1 CHEK2 MFAP3 CASQ2 RRP15 SLC16A1 TSPAN15

Column: mmc1.xlsx-ST8-Unnamed_105
Genes (48): CBLN1 SLC12A2 CNTNAP4 YY1 RAB3GAP1 UGDH COL4A4 PDIA2 FASLG KRT17 CHEK2 BATF DAPP1 ITIH5 SLC16A1 TSPAN1 SLC1A4 TNPO1 ATP6V1G2 NFKB2 SMPDL3B HK2 LBR SYTL4 AMIGO1 JMJD1C TPSG1 ERBB4 CD164L2 EHD3 OFD1 MANEAL B3GAT3 ARHGAP30 PAFAH1B3 SOX2 EPCAM PCDH17 ZNF75D PAIP2B DOCK9 SCN3B PDE1C PROCR GSTT2B RUVBL1 KCNH2 MAG

Column: mmc1.xlsx-ST8-Unnamed_106
Genes (46): STEAP4 ARID3A PAFAH1B3 MAP3K5 SLC12A2 RAB3GAP1 CDH4 IKZF2 PER3 PNMA2 DTX2 BATF YY1 CPAP KLK12 CACNB1 PPT1 RNF168 CCDC50 SUMF1 CRHR1 PDIA2 SRPX CD3G CCNE1 LHB KDM3A HADH CNPY4 ZP3 LYPD3 ZNF75D LRP2 AFAP1 TSPAN15 PAIP2B ARHGAP30 COL5A1 IFIT1 CBLN1 SRC CYTH3 ARG2 PDE4D TGM2 REXO2

Column: mmc1.xlsx-ST8-Unnamed_107
Genes (46): ARHGAP30 PM20D1 DNAJA4 MMP10 PDE4D KDM3A CACNB1 FAM171A2 CD3E BLOC1S2 TAP1 TACC3 ECSCR TSC1 HRAS HAGH EDEM2 RNF4 AMIGO1 DLL4 PTTG1 RAB37 PLXNB3 TP53BP1 MMP15 ZNF174 RNF168 BMAL1 TNPO1 PRKCQ IGLON5 MAPRE3 PCDH17 CBLN1 CACNA1C OFD1 SLC16A1 FZD10 TPRKB CALY PAK4 PAIP2B PCDHB15 TSPAN1 SESTD1 EXOSC10

Column: mmc1.xlsx-ST8-Unnamed_108
Genes (44): PNMA2 CA9 KCNC4 SRC CYB5A MAG MFAP4 IL20RB FOLH1 ROBO4 CACNB3 VTCN1 BATF PKD2 WASF3 DCLRE1C TSPAN15 SCARB1 HDAC8 ZNF75D MN1 SERPINB5 SFTPD BMAL1 RUVBL1 JMJD1C SPTBN2 PRR5 RGS8 CCNE1 HK2 EPCAM IL24 TMEM132A CACNB1 UGDH PDE1C CHIT1 NUBP1 CCL28 CALY EXOSC10 PFDN6 SH3BGRL2

Column: mmc1.xlsx-ST8-Unnamed_109
Genes (47): IKZF2 KCNIP4 IGHMBP2 EPCAM RAC3 ITIH5 ATP6V1G2 PFDN6 AMPD3 FGF2 TAGLN3 NAAA TGM2 RUVBL1 AMIGO1 SNX18 CINP ARHGAP30 DNAJA4 EPHA10 ST3GAL1 ENPP5 PDIA2 PAIP2B WASF3 CGN IL18RAP ESR1 MANEAL GTF2IRD1 PTTG1 CASP4 CADPS RASA1 QSOX1 NPHS2 AMY2A DCLRE1C CACNA1C OFD1 FOLR3 HADH PPME1 DYNLT3 PAFAH1B3 PGLYRP4 CALY

Column: mmc1.xlsx-ST8-Unnamed_110
Genes (49): LRP2 PNMA2 ITGAX DSG4 PPT1 KIAA1549 PLA2G2A SKIC2 RAB37 SPRED2 EDAR MYL4 DCUN1D2 GSAP CNTN1 BLOC1S2 CA13 CNTNAP4 KRT17 PPME1 RGL2 CLPS TPRKB HADH SLC12A2 MAG CCDC50 MED21 FRMD4B TGM2 PRC1 STEAP4 SCIN TAB2 LRP2BP CTSH TPMT IL2RB KDM3A CPOX RNF4 AMDHD2 CALY XPNPEP2 ENOPH1 PKLR PER3 FOLR3 TMEM25

Column: mmc1.xlsx-ST8-Unnamed_111
Genes (48): NUBP1 SLC34A3 PCDH17 IL20RB APOL1 KLK1 TMEM132A GSAP RUVBL1 UGDH LTA GLT8D2 DNAJA4 MAN2B2 PROCR PPT1 HPCAL1 GSTT2B RNF4 CA1 CEP350 SPTBN2 CYTH3 MAG ITGAX ZP3 GIPR HAGH INPP5J PPME1 IKZF2 SH2B3 C9orf40 MMP15 TMEM25 B3GAT3 CARHSP1 AFAP1 AMPD3 TAGLN3 ACADM CD3E CRHR1 AMIGO1 DAPP1 CA2 NRP1 PAFAH1B3

Column: mmc1.xlsx-ST8-Unnamed_112
Genes (47): PRR5 TFAP2A ECSCR CHEK2 FRMD4B SAG ENPP6 IFIT1 MAP2 HDAC8 MORN4 BMAL1 CACNA1C UGDH GIPR KIF22 ROBO4 ADAMTS8 EVI2B RNF4 SRC CYB5A NRXN3 FAM171A2 PNMA2 RNF31 PDE4D PINLYP ATP6V1G2 DTX2 PPT1 CCNE1 PALM3 PAFAH1B3 GIPC3 KDM3A CASP4 TGM2 YY1 TET2 ITGAX DLL4 IL20RB KRT17 OFD1 SKIC2 SERPINB5

Column: mmc1.xlsx-ST8-Unnamed_113
Genes (46): KDM3A GRIK2 RRP15 TET2 TMEM25 MMP15 CBLN1 ARTN RAB37 PDE4D FGF9 BMAL1 RNF4 NUBP1 CD164L2 S100P PPM1B PALM3 HK2 PTTG1 SRC CNTN1 KRT19 MYL4 TP53BP1 ART5 ENPEP PM20D1 NRP1 PARD3 ARHGAP30 THRAP3 MFAP4 YY1 TP73 SESTD1 EPGN GID8 IL21R TMEM132A PAIP2B NAGA ITIH5 AMPD3 CD3E ZCCHC8

Column: mmc1.xlsx-ST8-Unnamed_114
Genes (48): ATP6V1G2 ENOPH1 RAB37 LATS1 PLA2G4A SKIC2 HK2 SPRED2 BCAN CACNA1C ATXN2 RAB3GAP1 ST3GAL1 HPCAL1 DDX4 PDLIM5 CINP FZD10 EXOSC10 CD200 CPAP BCL7A RUVBL1 BATF TSPAN1 TACC3 LHB NUBP1 MORN4 SNX18 GSTT2B VWA5A CA1 KDM3A MAPRE3 IGFL4 RGS8 SPTBN2 UGDH HDAC9 OMG OFD1 CASP4 CA9 CASQ2 WASF3 PARD3 SPINK8

Column: mmc1.xlsx-ST8-Unnamed_115
Genes (47): CCDC50 EXOSC10 RNF4 CA6 IL20RB KIF22 AGBL2 CA9 CASQ2 SIGLEC6 PDIA2 TG CNTNAP4 EDEM2 IKZF2 TGM2 TMEM25 YY1 SFTPA2 ATF2 AOC1 PHLDB2 HADH CEP164 TMEM132A MMP10 CGN UBAC1 OFD1 LRP2BP PPIE KCNH2 SCIN BCL7A BTLA CA2 DDI2 WASF3 NUBP1 IFIT1 RBPMS TACC3 RELB LSM1 RUVBL1 GABRA4 NOTCH3

Column: mmc1.xlsx-ST8-Unnamed_116
Genes (48): IGHMBP2 GSTT2B RPGR COL4A4 SLC16A1 FKBP1B BLOC1S2 PARD3 EVI2B CDKN2D PFDN6 HAGH TAP1 ITGAX SH3GL3 DAPP1 TET2 HDAC8 MTR CASP4 CINP VTCN1 RNF4 GSAP SLC51B CTLA4 KDM3A KIAA1549 OFD1 BATF ARTN TXNRD1 IL36R KRT17 GABRA4 PER3 TPMT MORN4 ENPEP CADPS PAFAH1B3 HADH UGDH PPIE TGM2 NUMB IL10RA ECSCR

Column: mmc1.xlsx-ST8-Unnamed_117
Genes (47): MAPT IL4R GIPR LYSMD3 PPME1 ENPP5 RASA1 KDM3A MMP15 TACC3 ACADM SNX18 FKBP1B HADH SLC34A3 ANK2 FRMD4B GID8 EXOSC10 CACNA1C DXO YY1 AFAP1 ANKRA2 TMEM25 KCNH2 PDE4D CD3E CXCL14 SCN3B DLL4 IL24 PAIP2B ITGB1BP2 UGDH VWA5A ECSCR NUBP1 SRPX INPP5J MUC2 PCDH17 RAB3GAP1 SMPD3 HDAC8 DTX2 MED21

Column: mmc1.xlsx-ST8-Unnamed_118
Genes (47): NEDD4L MGMT TSC1 PNMA2 IL36A EXOSC10 ATF2 VWA5A GRIK2 FGF9 HAGH GID8 SCARB1 NUBP1 AFAP1 RAP1A CACNA1C CCND2 ARG2 JMJD1C CYB5A COL24A1 AMY2B FKBP1B UGDH GABRA4 LILRA4 EVI2B TIMM8A TOP1MT YY1 ASRGL1 OFD1 CASQ2 KDM3A TMPRSS11B VCPKMT MYL4 NRP1 MED21 RIPK4 DAPP1 GART GPA33 CES1 PRC1 CYTH3

Column: mmc1.xlsx-ST8-Unnamed_119
Genes (46): ZP3 TP53BP1 RUVBL1 CASQ2 GABRA4 PTTG1 CPAP OFD1 HADH EXOSC10 AMPD3 ITGB1BP2 FOLH1 MAP3K5 UGDH IFNG DLL4 CA2 ST3GAL1 KCNIP4 RAP1A IL4 MFAP4 ARG2 CXCL14 TSPAN15 YY1 TAGLN3 CYTH3 TPMT NRP1 GTF2IRD1 DDI2 PTPN6 PDIA2 GP2 GMPR SIRT1 HDAC9 EPHX2 MED21 CLEC11A RARRES1 NUBP1 SKIC2 PNMA2

Column: mmc1.xlsx-ST8-Unnamed_120
Genes (48): NRP1 ENPP5 ITIH5 OTOA IL20RB CPOX ROBO4 BCL7A PDIA5 CCNE1 EXOSC10 HAGH HADH CARHSP1 OFD1 PNMA2 PDXDC1 YY1 RAP1A AOC1 EVI2B PTN TMEM132A ATP6V1G2 TFAP2A PTTG1 SLK MORN4 SH3GL3 RNF4 MDK GTF2IRD1 GABRA4 TGM2 CA6 PRC1 SRC MFAP4 C9orf40 LYPD3 PGM2 MYOM2 ADAMTS8 SKIC2 CGN PHLDB2 GZMB MMP10

Column: mmc1.xlsx-ST8-Unnamed_121
Genes (48): SERPINB5 PHLDB2 CSRP3 CA2 JMJD1C MCEE NEDD4L GABRA4 ADAMTS8 RAP1A FAM171A2 RPGR MMP10 HDAC8 CNTN1 HIP1 UGDH PSCA SKIC2 STX7 SLK PTTG1 IGF2BP3 ENPEP RNF4 CASP4 RAC3 PRKCQ HADH CYB5A SLC12A2 VSIG2 SPRED2 ROBO4 STX4 NRP1 CHEK2 SH3GL3 SESTD1 MMP15 SRPX KRT17 FRMD4B BCAN IL20RA RRP15 TMEM132A DOCK9

Column: mmc1.xlsx-ST8-Unnamed_122
Genes (48): TMEM132A PGM2 SPTBN2 ATP6V1G2 KDM3A IL10 AMIGO1 ECSCR PRR5 DTX2 CASP4 RPGR PRKD2 UGDH HDAC8 MED21 FGF5 KIF20B SCIN HEBP1 TP73 SPRED2 PTPRZ1 GID8 RAP1A STEAP4 CD276 MMP15 MAP3K5 SRPX ENPP6 ADAMTS8 SH3BGRL2 SCP2 CSRP3 MFAP3L NEK7 TSPAN15 YY1 RBPMS IL33 SLC16A1 SIRT1 TOP1MT TAGLN3 CA2 PAIP2B HADH

Column: mmc1.xlsx-ST8-Unnamed_123
Genes (48): ODAM SCARB1 CBLN1 CTLA4 SLK TAP1 SKIC2 IL20RB CRIPTO NRP1 ZCCHC8 TSPAN1 COL28A1 DTX2 HEBP1 NXPH3 CNTNAP4 ATF2 CCNE1 STEAP4 CEP164 SLC34A3 CCDC50 TFAP2A HK2 PARD3 HDAC9 SNX18 PRKG1 ARTN GLB1 CDKN2D ENPEP MAPT ARG2 DUOX2 YY1 CASP4 PFDN6 IL18RAP SOX2 RAC3 MNDA PDE1C EPHA10 GID8 KIF22 MED21

Column: mmc1.xlsx-ST8-Unnamed_124
Genes (50): ITIH5 FAM171A2 MFAP4 PRR4 IL20RB RNF168 MANEAL SCN3B DAPP1 RAP1A ERCC1 ANK2 ERC2 GIPR DDI2 CNTNAP4 GLT8D2 MAPT GABRA4 TACC3 FKBP1B PKLR DNM1 RPGR NFYA AMY2B TSPAN1 CRHR1 CBLN1 SOX2 CRYBB2 DNAJA4 NRP1 SPTBN2 BCL7A RBPMS PROK1 FRMD4B TRIM5 TMEM132A CPAP MED21 GTF2IRD1 ECSCR CEP350 CXCL14 IGFL4 TOP1MT PDGFRA CNTN1

Column: mmc1.xlsx-ST8-Unnamed_125
Genes (48): PRC1 RAP1A RBPMS ANKRA2 ECSCR TPMT DLL4 FUCA1 CLSPN SFTPD ARG2 NEK7 XPNPEP2 PTPN6 ATP6V1G2 SKIC2 DAPP1 GSTM4 ENPP6 COL9A2 GART COL24A1 MYOM2 BRD3 OMG EPHX2 PDE1C GID8 ADAMTSL4 RPGR CASP4 SNX18 RSPO1 HADH GNPDA1 EVI2B EXOSC10 FGFBP1 RNF4 CRHR1 WASF3 IKZF2 FGF5 ADAMTS8 IDS EPCAM RBP1 TSC1

Column: mmc1.xlsx-ST8-Unnamed_126
Genes (46): CA2 KIF22 TSPAN15 LYSMD3 LYPLA2 KRT14 ENPEP CCDC50 COL24A1 CXCL14 LYPD3 PDIA2 IGFL4 PDE5A NRP1 GSAP CNTNAP4 MMP15 IZUMO1 PCDH7 IL10RA C9orf40 TMEM132A MAPT KCNH2 CGN TCL1B ATF2 GSTT2B CD3G TOP1MT ST3GAL1 ECSCR GID8 HNF1A PNMA2 SH3GL3 PRKD2 PSIP1 SH3BGRL2 GABRA4 SNX18 RELB SERPINB5 BLOC1S2 ARHGAP5

Column: mmc1.xlsx-ST8-Unnamed_127
Genes (45): ENPEP OPHN1 FCRL6 MTR NRXN3 MFAP4 MATN3 SERPINH1 PTPRK IL20RA ENPP5 FKBP1B CPAP PGR IKZF2 CGN PRR4 FRMD4B CXCL14 PMCH GID8 TPRKB XPNPEP2 UGDH AMIGO1 LRPAP1 PAIP2B IL20RB CASP4 TPMT DOCK9 HADH SPTBN2 CDKN2D AMY2B GLT8D2 CRHR1 EHD3 ZCCHC8 ANK2 USP47 GBP2 CYB5A TP73 EDEM2

Column: mmc1.xlsx-ST8-Unnamed_128
Genes (45): RAP1A RNF168 LYPD3 GBP2 PGM2 CPQ MFAP3L HPCAL1 ATF2 LYSMD3 COL28A1 VAV3 KCNH2 SEMA4C PTPN6 IL10 ADAMTS8 ENOPH1 MED21 TTN NEK7 DTX2 IFIT1 PCDH17 RPGR PHLDB2 PSMG4 IL10RA JMJD1C CCNE1 LILRA4 ZCCHC8 GIPC3 CNTNAP4 ECSCR CBLN1 ARG2 MFAP4 BATF EPCAM COL24A1 NRP1 IVD C9orf40 HIP1

Column: mmc1.xlsx-ST8-Unnamed_129
Genes (44): EHD3 RAP1A TGFBR3 RPGR SLC16A1 DOK1 MYH4 ITGB1BP2 SCN3B GBP4 FLT3LG MFAP4 IL24 MNDA SLC12A2 MYL4 ZNF174 ARHGEF10 SNX18 PLA2G4A CRHR1 SPINK8 MORN4 AMDHD2 ECSCR COL28A1 MYOM2 SKIC2 SFTPD FOLR3 PER3 RASA1 MAP3K5 ENOPH1 NRP1 CACNA1C DOCK9 CENPF SESTD1 CINP CPAP MAPT DNAJA4 PHLDB2

Column: mmc1.xlsx-ST8-Unnamed_130
Genes (47): SNX18 SLC1A4 ENPP5 CA2 TACC3 ALMS1 SRC CD164L2 NRP2 RPGR TMED1 RBPMS FOLH1 HK2 SCARB1 ECSCR PHLDB2 FKBP1B NLGN1 PTGR1 DTX2 GSAP EVI2B STEAP4 SLC28A1 TMEM132A IL20RA SFTPA2 CRYBB2 ENPP6 SKIC2 TSLP EHD3 RASA1 RAP1A PRC1 HMMR TSPAN15 PCDHB15 SLC12A2 PROK1 TG ANXA4 MORN4 RNF168 GID8 NEDD4L

Column: mmc1.xlsx-ST8-Unnamed_131
Genes (47): FOXO3 NLGN1 HIP1 SNX18 DOK2 COL2A1 PDE1C GJA8 AMPD3 SKIC2 RGL2 TSPAN1 TET2 RELB VCPKMT MAP3K5 TNNI3 CD3E CTLA4 CA2 COL28A1 TOP1MT IKZF2 JMJD1C LYSMD3 IL20RA LBR AMIGO1 NFKB2 CSPG4 ATP6V1G2 ATP1B3 CXCL14 TSPAN15 RPGR TMEM132A CASP4 CA9 MFAP4 MFAP3L COL9A2 ERCC1 SLK SH3BGRL2 HDAC9 TG ITGAX

Column: mmc1.xlsx-ST8-Unnamed_132
Genes (47): HSD17B3 TMOD4 TMEM132A MFAP4 RPGR SUOX SNX18 SLC1A4 BATF BCL7A MFAP3L TPMT SPTBN2 HAGH CD40 PHLDB2 GLT8D2 EVPL AMIGO1 FEN1 GNPDA1 CCNE1 DTX2 TAGLN3 PAIP2B RNF168 EIF2AK3 STX3 JMJD1C PDIA2 TET2 CASP4 WASF3 ERC2 CYTH3 ODAM BTC CNTNAP4 MYOM3 DNM1 HIP1 MGMT KCNH2 TOP1MT VWA5A LSM1 SSB

Column: mmc1.xlsx-ST8-Unnamed_133
Genes (48): ADAMTS8 AMDHD2 VWA5A ECSCR ZNF174 AOC1 XPNPEP2 CA2 EXTL1 AMPD3 SUMF1 RNF168 BTC CADPS CCNE1 HDAC8 ITGB1BP2 VTCN1 C9orf40 LMOD2 CCL28 KRT17 IGHMBP2 SNX18 CNTNAP4 EHD3 CILP DTX2 EPCAM COL5A1 RPGR GRK5 NOP56 TOP1MT BCAN CLINT1 DUSP3 ERCC1 TPPP2 CASQ2 TPMT PRR4 IVD CASP4 GHRHR KRT14 STX3 IL20

Column: mmc1.xlsx-ST8-Unnamed_134
Genes (46): FGF2 TOP1MT GMPR MMP15 KIAA2013 RBPMS CNTNAP4 DOCK9 SMARCA2 C9orf40 HRAS CASQ2 IL15RA CA9 NDST1 PDE1C CNTN1 ECSCR UROS RRP15 SNX18 ATP6V1G2 MED21 IVD ATP1B3 ITGAX CGN GID8 RNF31 CA2 MAP2K6 FOXJ3 ENPEP CCL28 ERCC1 GHRL ALMS1 MYOM2 ADAMTS8 DOC2B EPHX2 TPMT HK2 TAB2 MICALL2 GSTT2B

Column: mmc1.xlsx-ST8-Unnamed_135
Genes (44): PRL PRR5 MFAP4 PDIA2 IFIT1 NEDD4L RBPMS TOP1MT KCNC4 TP53BP1 PI16 AFAP1 AMY2B SMARCA2 SH3GL3 IKZF2 ENPP6 LYPD3 HIP1 CRHR1 FOLH1 OLFM4 EVI2B BMAL1 ADAMTS8 LEFTY2 DOCK9 NRP1 GLT8D2 BST1 NFAT5 UXS1 MNDA GID8 HPCAL1 COL24A1 DTX2 SESTD1 PSMG3 KIAA2013 STEAP4 BLOC1S2 FGF9 FGF2

Column: mmc1.xlsx-ST8-Unnamed_136
Genes (48): PROK1 SIRT5 ERCC1 CXCL14 PDIA2 ADAMTS8 SCGB1A1 PSMG4 RNF31 ENPP5 IL11 MAPT BATF SNX18 ITGB1BP2 ATP6V1G2 ECSCR OPHN1 MTR JMJD1C MNDA DOCK9 LMOD2 RAP1A TSPAN1 EHD3 FGF9 IGHMBP2 MFAP3L DCLRE1C CA9 TACC3 OMG SPTLC1 CA13 HDAC9 SH3GL3 DTX2 CRIPTO ARG2 GBP2 CTF1 CASP9 RNF168 ENAH PTTG1 SOX2 RRP15

Column: mmc1.xlsx-ST8-Unnamed_137
Genes (47): GRAP2 SKAP2 CACNA1C ART5 ATXN2 SRC CYTH3 SOX2 ERCC1 DTX2 AFAP1 PDLIM5 ZP3 GID8 SIRT5 TOP1MT AMDHD2 COL9A2 BTC PTK7 PDIA2 MAMDC2 CA13 RNF168 MAPT CDK1 GBP2 CA2 RTKN2 CCDC50 WASF3 ENOPH1 CEP350 FGF9 RELB SLC1A4 LYPD3 CGN CEACAM6 ARG2 PSMG3 LYSMD3 MFAP4 KRT14 HEBP1 SRPX JMJD1C

Column: mmc1.xlsx-ST8-Unnamed_138
Genes (47): TARM1 CDKN2D MORN4 DLL4 ARHGAP5 TAGLN3 ANGPT1 ENPP5 EDEM2 CASP4 MFAP4 CHP1 EPB41L5 IL20RB CCL28 DAPP1 MAP4K5 HIP1 COL9A2 DTX2 SCARB1 AMDHD2 ROBO4 CEACAM6 BMAL1 RNF168 PDLIM5 PSG1 SOX2 ERCC1 PKD2 MYOM2 RPGR SRPX CYTH3 CDC123 ZCCHC8 PDE1C GLT8D2 TBL1X TAP1 CD34 CEP164 CEP350 ODAM KRT14 ENOPH1

Column: mmc1.xlsx-ST8-Unnamed_139
Genes (49): DLL4 PTPN6 ANK2 GSTT2B CD200 ERCC1 TIMM8A MNDA STEAP4 BLOC1S2 MTSS1 PDIA2 CAPS AMDHD2 TAP1 HK2 RBP1 TMED1 MORN4 RPGR PTTG1 ATP1B3 DCLRE1C GTF2IRD1 CNTNAP4 CDC123 CLIP2 DAPP1 SPRED2 PDE1C ITIH5 SNX18 PAIP2B KRT14 PRR4 JMJD1C MAP2K6 KCNC4 RNF168 CA2 CRYM AMPD3 EPCAM CD248 NEDD4L RBPMS GBP4 HSD17B3 PCNA

Column: mmc1.xlsx-ST8-Unnamed_140
Genes (50): RNF168 SLC51B HK2 AXL PRTFDC1 ALMS1 TET2 ANKRA2 IFIT1 COL28A1 GP2 TSPAN1 TOP1MT TST IL2RB TRDMT1 KRT17 WASF3 FMR1 RNF31 IL20RA MYOM2 DUOX2 ENOPH1 BLOC1S2 PRR4 ICA1 PTH1R JMJD1C PALM3 PRKD2 PCNA CDH4 SLC16A1 ANK2 SNX18 FUCA1 ENPP5 PTTG1 ACADM TAGLN3 PNMA2 CEACAM6 PLA2G4A PDE1C GNPDA1 MAP2K6 PRKCQ IL20RB PDIA2

Column: mmc1.xlsx-ST8-Unnamed_141
Genes (47): MTR AMDHD2 PPM1B COL28A1 NRGN MORN4 MAPT MFAP3L SUMF1 SCARF2 FAM171A2 PDIA2 KCNH2 ENPP5 VWA5A PGLYRP4 MMP15 TET2 JMJD1C EDEM2 PTTG1 TOP1MT CEACAM6 KRT14 RNF168 CA9 TNNI3 MATN3 TPRKB CRYZL1 PAIP2B VWF IFIT3 IL10RA BATF TAGLN3 ADAMTS8 GIPC3 IL20RB ITGAX MANEAL DOCK9 SH3BGRL2 ATF2 GBP2 NEDD4L ECSCR

Column: mmc1.xlsx-ST8-Unnamed_142
Genes (46): MYL4 PPM1B EHD3 KLK1 EPCAM PER3 DTX2 EDAR GLT8D2 LMOD2 UXS1 PMCH RGL2 JMJD1C ASRGL1 SPRED2 AMDHD2 HK2 CPOX CASQ2 TAGLN3 PGLYRP4 ENOPH1 DOCK9 PDE5A ITIH5 GRAP2 PGM2 VWA5A RAB3GAP1 OGT CDH4 EGF IL1R1 IL5 CRIPTO IGFBP3 MAP2K6 SMPD3 BMP4 MANEAL HSD17B3 CSRP3 BTC DNM1 GIPC3

Column: mmc1.xlsx-ST8-Unnamed_143
Genes (42): IZUMO1 CLEC10A EXTL1 CCL19 CD3E IGHMBP2 TP53BP1 RARRES1 ERCC1 TNNI3 FAM171A2 MORN4 LYPD3 RNF168 EHD3 CCL28 RBP1 PCNA DDI2 ARHGAP1 MNAT1 MYOM2 RNF31 RAC3 SMPD3 DTX2 IKZF2 CDH4 PCDH17 CDKN2D GSAP NEDD4L SIRT1 TAGLN3 EVPL PSTPIP2 IGF2BP3 IL10RA AMY2B SLC1A4 SLC16A1 LRP2

Column: mmc1.xlsx-ST8-Unnamed_144
Genes (47): BLOC1S2 CASQ2 UNG WAS SLC39A14 GRSF1 KCNH2 LILRA6 MDK CEP290 DAPP1 CDH4 FAM171A2 NEK7 KIAA2013 CYB5A SPTBN2 TET2 TP53BP1 TCOF1 CACNA1C TPRKB AMDHD2 PHLDB2 VCPKMT IL20RA HK2 GMPR ARG2 PDE1C DOC2B EXTL1 AFAP1 EDAR CXCL14 UBAC1 PDP1 SCN3B EHD3 TNNI3 MTPN KIF20B RNF31 MYOM3 LYPD3 ERCC1 EVI2B

Column: mmc1.xlsx-ST8-Unnamed_145
Genes (45): PDE1C THRAP3 IFNG GMPR ST3GAL1 GNPDA2 PAIP2B ALPI CRYZL1 MFAP3L TPRKB THBS4 BMAL1 GBP4 ENPEP PCNA PPIE SCARB1 DAB2 MICALL2 IGFL4 WAS ATXN2 CDC123 TOP1MT FAM171A2 HSD17B3 IL1A CDH4 FMR1 BATF DLL4 TSC1 CYTH3 EDNRB HK2 ASRGL1 JMJD1C DHODH IL10RA MNDA PDIA2 CPOX EPHX2 DDI2

Column: mmc1.xlsx-ST8-Unnamed_146
Genes (45): PNMA2 SLK CD3E PRKCQ BTC KIF20B CACNA1C KCNC4 DNM1 SESTD1 CARHSP1 RNF168 HK2 GBP4 PDIA2 IKZF2 IL36R SRPX FRMD4B ENOPH1 BANK1 IGFL4 CEACAM6 LYAR TAGLN3 APPL2 MANEAL ZP3 CASQ2 TSPAN15 PLAT MYOM2 BST1 FAM171A2 ASRGL1 MFAP3L COL9A2 TET2 PPIE C9orf40 AMPD3 FOSB LSM1 CHMP6 EVPL

Column: mmc1.xlsx-ST8-Unnamed_147
Genes (47): DDI2 CLSPN MTSS1 RNF168 LTBP2 SH3BGRL2 NEDD4L SPTBN2 MKI67 JMJD1C KCNH2 EVPL HK2 CTF1 LTA AGBL2 NDST1 PER3 MORN4 IGFL4 SLC13A1 BTC RNF31 ROBO4 FOLH1 MYOM3 SCARB1 PTTG1 BIN2 IL33 HPCAL1 CPOX AMIGO1 BMAL1 EHD3 DOCK9 SRPX DOK1 OLFM4 MFAP3L VWA5A KRT14 AMDHD2 TAP1 ST3GAL1 CCL28 ANGPTL2

Column: mmc1.xlsx-ST8-Unnamed_148
Genes (43): AMPD3 DTX2 ITGA6 PCNA PPIE ST3GAL1 DOC2B BANK1 NXPH3 RNF31 NRCAM CASP8 TPRKB IKZF2 CCNE1 BTLA BCL7A REN ENOPH1 FGF2 MAP3K5 CAMSAP1 RRP15 ENPEP LYPD3 SKAP2 SPRED2 SH2B3 CEP164 SCARB1 ATP6V1G2 TAP1 TSPAN8 GART PLA2G4A UXS1 JMJD1C MTPN TAGLN3 CDH4 CARHSP1 KRT17 KIAA2013

Column: mmc1.xlsx-ST8-Unnamed_149
Genes (43): ENPP2 PDXDC1 KLK12 BIN2 MMP15 ZP3 CLINT1 DCLRE1C LYPLA2 VASH1 CLASP1 PCDHB15 TST CTLA4 LELP1 FGF2 TET2 HEBP1 VTA1 PCNA GADD45B CLIP2 FRMD4B SLC51B SLITRK6 CDK1 AMDHD2 MYO6 GLT8D2 SRPX FAM171A2 ENPEP WASF3 TAGLN3 BMAL1 TPRKB GHRL PCDH17 LSP1 RNF31 MNDA TACC3 DOK1

Column: mmc1.xlsx-ST8-Unnamed_150
Genes (42): MORN4 CASP8 ENPEP HPCAL1 GBP4 PPIE LRIG3 BMAL1 PLA2G4A PRR5 MCEE ENOPH1 COL9A2 CRIPTO CDH4 RBP1 TST RABEPK PDGFRA IL33 EDIL3 CNTN1 PGM2 PDIA2 CA13 SMPD3 TET2 AMDHD2 TMOD4 IL20RB ANKRA2 PSMG3 CSPG5 TAP1 PROK1 SESTD1 HK2 THTPA KLK12 VWA5A TPRKB NRTN

Column: mmc1.xlsx-ST8-Unnamed_151
Genes (45): CA13 CEND1 FN1 CD164L2 FRMD4B GBP4 DCLRE1C GART EDEM2 KRT14 PCNA MORN4 ATF2 FMR1 TF KRT17 NLGN1 VWA5A ENOPH1 BTC ATP1B1 SLC51B SLC16A1 RBP1 GMPR PHYKPL CDH4 RAC3 DNAJA4 FAM171A2 IGFL4 PARD3 RAB39B ARG2 VAV3 SH3GL3 FKBP1B KAZN BMAL1 SCN3B CRYM AFAP1 RNF168 OLFM4 TBL1X

Column: mmc1.xlsx-ST8-Unnamed_152
Genes (47): MNAT1 PCNA SLC12A2 SRPX IL2RG HPCAL1 GNE HK2 PGM2 IKZF2 FAM171A2 ICAM5 SIGLEC15 MAP2K6 CEP290 CHL1 EPCAM FCRL6 FOXO3 BRD3 APPL2 SPINK1 GADD45B XPNPEP2 ICA1 CEND1 PNMA2 TPPP2 ADAMTSL4 COL9A2 CASQ2 ARG2 PPP1R12B ENOPH1 KIF22 EVI2B DCLRE1C PER3 OMG IL20RA TNNI3 DOC2B ARHGAP5 TET2 MMP15 NLGN1 C1QBP

Column: mmc1.xlsx-ST8-Unnamed_153
Genes (42): WAS ENPP5 KLHL41 ITGA6 PARD3 SLC12A2 SAXO6 OPHN1 OLFM4 CGN BLVRB NRGN FXYD5 LYSMD3 IGFL4 KCNH2 MTSS1 MORN4 THRAP3 GLT8D2 CDK1 TET2 PTTG1 RELB HIP1 IL10 TAP1 ADAM15 CD3E CCL28 FGF2 SH2B3 NFKB2 JAM3 HK2 CD164L2 AMY2B FMR1 DDI2 TSC1 GSAP BAMBI

Column: mmc1.xlsx-ST8-Unnamed_154
Genes (44): CD164L2 PLA2G4A PDP1 GTF2IRD1 IL2RB KIF22 SIRT1 USP47 CARHSP1 ARG2 SPRY2 EVPL CA13 ITGAX PDE5A PCNA IL33 VWA5A RGMA CAMSAP1 IKZF2 CEP164 TSPAN15 ALMS1 MYO6 KIR3DL1 KIAA2013 THRAP3 ANK2 MTPN ITGB1BP2 LPP VTCN1 DOC2B MANEAL TSC1 STK4 CA2 CLIP2 FASLG BMP4 WFDC2 SPRED2 RNF31

Column: mmc1.xlsx-ST8-Unnamed_155
Genes (48): PRKCQ HEBP1 EDNRB PARD3 RAB3GAP1 KIAA1549 ZCCHC8 GART ERC2 ADAM9 CGN CENPF SEMA4C TNNI3 CCNE1 TSPAN15 NDST1 TACC3 AMIGO1 COL9A2 TET2 GIPC3 DTD1 RNF31 ALPI CCL19 PDXDC1 PTPN6 FUCA1 FGF2 STX6 SH2B3 ATXN2 CD3E KCNH2 CASQ2 TFAP2A FRMD4B VWA5A NRTN PCNA ANKRD54 PKN3 SPTBN2 NENF MSLN SMARCA2 BMAL1

Column: mmc1.xlsx-ST8-Unnamed_156
Genes (47): IL2RG AMDHD2 CA13 PDXDC1 TMED1 GSTT2B AMIGO1 NTF4 BATF ENOPH1 LYPLA2 CCNE1 RNF31 NUDT15 TGFBR3 STK4 IL20RB PHACTR2 CASP3 CENPF CASQ2 CA2 SH3BGRL2 PPIE PDE5A THRAP3 ASRGL1 MTSS1 PDRG1 IDS VWA5A VAV3 ANKRA2 CGN CAMSAP1 DDI2 SLC16A1 TPRKB KRT14 VTCN1 PSCA RAB33A ERC2 AMIGO2 ADAMTS8 GTF2IRD1 FKBP1B

Column: mmc1.xlsx-ST8-Unnamed_157
Genes (47): TAP1 CACNA1C FOXO1 ITGA6 NFKB2 GDF15 PPIE MATN3 ARTN MORN4 IL33 CEACAM6 CD36 VPS4B EVPL TPRKB COL9A2 TET2 GNPDA1 HMMR CGN UXS1 MAP2K6 BCL7B PRTFDC1 MYO6 ATF2 CEP290 VAV3 GSTT2B PXDNL DDI2 TSPAN8 PPP2R5A CASQ2 CLINT1 ST3GAL1 SLC51B BMAL1 GTF2IRD1 CEP164 IFIT1 HIP1 VWA5A FAM171A2 KIAA2013 FKBP1B

Column: mmc1.xlsx-ST8-Unnamed_158
Genes (47): THRAP3 PER3 DDI2 PGM2 CPOX SAXO6 TYRO3 CASQ2 CASP1 KIAA2013 ZP3 NLGN1 DNAJA4 MAPT GART CHL1 CPAP DCLRE1C ARHGEF10 PDXDC1 NCF2 MNAT1 LAT2 ARHGEF5 SOX2 NRTN GAGE2A HMMR HIP1 EIF2AK3 PAIP2B GIPC3 ADAM15 CAPS IVD SMPD3 IFIT1 BIN2 PRC1 ARTN RASA1 ITIH5 KCNC4 STOML2 KIF22 PTPRS ENPEP

Column: mmc1.xlsx-ST8-Unnamed_159
Genes (48): CHIT1 PCNA PPIE HK2 KLHL41 KRT14 GCLM VCPKMT TXNDC15 RELB CA2 VWA1 FOLH1 DDI2 KIAA2013 SH3GL3 PDLIM5 DYNC1H1 FRMD4B RAC3 ARHGAP1 PRKCQ KIAA1549 MAP3K5 PDE5A ICA1 TP73 PPP1R12B MTSS1 MAPT CASP8 KCNIP4 PDXDC1 ITGB1BP2 CLIP2 PRR4 TNNI3 NRTN AMPD3 IL2RG ALMS1 HNF1A ITGA11 MORN4 BMAL1 TAB2 CYB5A GP2

Column: mmc1.xlsx-ST8-Unnamed_160
Genes (49): ALPP FKBP1B PDE5A SPON2 SH3GL3 PDXDC1 NDST1 TSC1 SRPX PRR4 CDK1 ANXA4 ENOPH1 SH2B3 CYTH3 SLC51B LHB ATF2 CLASP1 EVI2B VAV3 PDLIM5 PEAR1 RELB MYOM1 ATP6V1G2 EVPL TET2 C1QTNF6 RBPMS GART LYPLA2 SH3BGRL2 YES1 KIF22 KIAA2013 PPIE PRTFDC1 ITGA6 IKZF2 NUDT15 DDI2 MTSS1 NLGN1 ZCCHC8 ICAM5 AFAP1 KCNC4 ROBO4

Column: mmc1.xlsx-ST8-Unnamed_161
Genes (49): TRDMT1 KCNIP4 ITIH5 PRTFDC1 CDH2 CCL21 CXCL14 PDXDC1 DAPP1 TAP1 IL33 BMP4 VWA5A RBPMS INSL3 CA2 GADD45B GRK5 GSTM4 PGM2 CCNE1 PCDH17 STX6 PCNA KIAA2013 USP47 ARHGEF10 KCNC4 PPIE CEACAM6 GMPR LILRA6 CCDC50 FOXO3 SRPX PCSK7 CARHSP1 GATA3 SERPINH1 SCP2 TSC1 PRR5 SH3GL3 BRD3 KCNH2 CPAP LYSMD3 NAGA SMPD3

Column: mmc1.xlsx-ST8-Unnamed_162
Genes (47): MRPL28 IFIT1 PCDH17 GLT8D2 VAV3 PPIE GZMB DOK1 CASP1 NT5E LPP HIP1 SMPDL3B SFTPA2 CPAP BANK1 ROBO4 PRKG1 SRPX RAC3 TNNI3 GBP2 RAB33A ADAMTS8 PSMG3 HSD17B3 SIRT1 CCL19 TSPAN15 ITGB1BP2 EVI2B SH3GL3 DLL4 FBLN2 CASQ2 TET2 RAB39B ANK2 MORN4 CAPN3 CLINT1 TAP1 TGFB2 TRDMT1 TPRKB CLIP2 ZCCHC8

Column: mmc1.xlsx-ST8-Unnamed_163
Genes (47): AMY2B UNG EVPL GCLM PPL LIFR SERPINB5 OGT TAP1 EDNRB PTPN6 THRAP3 SRPX CNST ANK2 RRP15 WAS PPIE CEP112 ST8SIA1 SLC12A2 FKBP14 CTF1 CASP1 SPRED2 PRND GIPC3 SLK NPPB MAPT DDI2 CDKN2D ZP3 PHACTR2 IFNG IL20 AMIGO1 SLC51B GART PRC1 EVI2B CNTN1 IL24 AFAP1 SH3GL3 KIF22 ADAMTS8

Column: mmc1.xlsx-ST8-Unnamed_164
Genes (49): CSRP3 SRC OLFM4 DBNL DAPP1 IL20RB LRIG1 PGM2 LYVE1 SMPD3 KIAA2013 TACC3 GMPR CXCL14 CASQ2 ENPP6 IL2RG SRPX RBPMS CTF1 GART AKT2 CA2 TSC1 MTR BLVRB COL28A1 PCNA PRG2 PSMG4 GNE ICAM5 WASF3 METAP1D LYSMD3 BCL7B STEAP4 IL11 TAP1 SIRT5 EGF SPTBN2 KLHL41 MYOM2 NTF4 TP73 ANK2 ART5 GRK5

Column: mmc1.xlsx-ST8-Unnamed_165
Genes (49): WASF1 CCNE1 OMG GBP2 CDH17 PSMG4 SPTBN2 GART CRYZL1 PRC1 ATF2 DDI2 TPSD1 BST1 CXCL14 PTTG1 TET2 VSIG4 SV2A EDNRB ZNF174 MAPT PRKD2 TAP1 SHD PDXDC1 ANKRD54 PDIA5 TNNI3 SAXO6 DCLRE1C PRTFDC1 SRPX EVPL RAC3 PVALB TSPAN1 CSPG5 KITLG RBP1 MXRA8 ANK2 LAT2 IL15RA LYPLA2 NGFR KLHL41 TSPAN15 RASA1

Column: mmc1.xlsx-ST8-Unnamed_166
Genes (49): RELB DAB2 MYOM2 SLK OSBPL2 APPL2 GART MAPT GRAP2 CEP290 SPRED2 LAT2 KIAA2013 UNG ARHGEF5 MICALL2 PPIE CLINT1 ODAM RASA1 ASRGL1 ANK2 CNST OPLAH BANK1 THRAP3 TMED1 GNE ITIH5 SCN3B ALMS1 RBPMS DNM1 SESTD1 EVI2B RECK PRR4 SPRY2 WASF3 DKKL1 LYPLA2 PDIA5 SLC1A4 TAP1 PGM2 NRTN FABP4 EPCAM AMIGO1

Column: mmc1.xlsx-ST8-Unnamed_167
Genes (45): SNED1 PDLIM5 WASF1 CDKN2D ENOPH1 STX7 CTF1 TSPAN15 RAB33A GART SPTBN2 DOK2 DNAJA4 VCPKMT RGL2 RILPL2 ZCCHC8 ADAMTS8 ERBB4 COL9A1 SCN3B LMOD1 EHD3 NEDD4L PDE5A VWA5A PRTFDC1 SH3GL3 HSD17B3 PGM2 APOD PDXDC1 FMR1 GMPR CASP9 CEP350 MYBPC2 PIK3AP1 BIN2 CCNE1 PRL GSAP SIRT1 PCDH17 EIF1AX

Column: mmc1.xlsx-ST8-Unnamed_168
Genes (49): LAMA4 SLC1A4 IL33 SLITRK6 LYPD3 GZMH CXCL14 SLK EPHX2 LYPLA2 GADD45B PPIE SKAP2 KITLG RAC3 CASP8 ATP6V1G2 HRAS GP2 FEN1 IL20 CASQ2 CLINT1 ITGAX MAPT AMIGO1 RELB CDKN2D WASF1 CADPS PER3 CPAP ERC2 EDNRB COQ7 PRKD2 SCN3B PGM2 CRYGD ARL13B VAV3 CA1 TSC1 SRPX TANK BTLA CXCL1 EDEM2 CAMSAP1

Column: mmc1.xlsx-ST8-Unnamed_169
Genes (47): MYOM2 BMP4 IL20RB CLINT1 KITLG LTA SCN3B OMD INSL3 TAP1 RELB CXCL14 RBPMS LYPLA2 LYPD3 CRTAP EVI2B EDNRB GSAP GRK5 VCPKMT CYB5A SH3GL3 FXYD5 PGM2 ADAMTS15 IL33 GLT8D2 GBP4 FAM3D COL28A1 GSTM4 IFIT3 SLITRK6 TSC1 GCLM LAT2 FGF19 USP47 NRXN3 DHODH MAMDC2 OLFM4 KCNC4 GBP2 SPTBN2 DDI2

Column: mmc1.xlsx-ST8-Unnamed_170
Genes (45): ZCCHC8 NEK7 CNTN1 PCDHB15 NLGN1 USP47 NOP56 MTR KLK4 CCNE1 SLC16A1 CYTH3 BTC PNMA2 SUMF1 PPM1B RAC3 AMIGO1 RBFOX3 PGM2 SRPX GP6 TSPAN15 KIAA2013 MEP1B CORO1A ITGA6 PRKG1 PIK3AP1 GATA3 KLHL41 PRKD2 GRAP2 IL10RA ANK2 VCAN OLFM4 TRDMT1 CD34 IVD CRYZL1 LYSMD3 CASP9 FBN2 ITGB1BP1

Column: mmc1.xlsx-ST8-Unnamed_171
Genes (48): DNAJA4 RAC3 CDH17 NPHS2 LILRA6 AGR2 PDXDC1 STX7 NTF4 TOP1 SCN3B OMG AMIGO1 TP53BP1 PSMG4 HRAS SKAP2 CRTAP IL36A SFTPA1 ANG CRYM MDGA1 CAPS PDE5A CAMSAP1 GSTM4 CARHSP1 SESTD1 ARHGAP5 GBP2 THBS2 MXRA8 CRNN MANEAL EPHX2 MYOM2 SLITRK6 GART WASF3 CDKN2D CLINT1 TAP1 ZCCHC8 DOC2B GBP4 PTTG1 PRKG1

Column: mmc1.xlsx-ST8-Unnamed_172
Genes (45): IFIT1 OMG GRSF1 PSCA TGFB2 SERPINH1 IL20RA PTEN GRIK2 SLK FBN2 MCEE PER3 PCDHB15 ANK2 UNG NEDD4L KLK4 SLITRK6 ARFIP1 RASA1 MICALL2 IVD FGF2 CEND1 NOP56 SMOC1 GIPR CLINT1 ICA1 PRKD2 HEBP1 SLC12A2 AMPD3 FUCA1 CNTN1 GSTM4 ANGPT1 CDK1 PGM2 CD248 RELB TP53BP1 CEP350 PPIE

Column: mmc1.xlsx-ST8-Unnamed_173
Genes (47): CNTN1 IL33 MFAP3L SCIN ACADM FOSB ENPP6 PPM1A MET IRAK4 GSTT2B PARD3 AXL SAMD9L TSC1 IFIT3 ROBO4 NRGN ANGPT1 GART TSPAN15 CD3E PAIP2B UNG SETMAR IL24 RAC3 FGF2 DTD1 SESTD1 EHD3 PTPN6 ZCCHC8 OMG RGL2 PKN3 RELB HSD17B3 BCL7A RGS10 PRKD2 SH3GL3 EDEM2 VAV3 PVALB RBP1 RAB33A

Column: mmc1.xlsx-ST8-Unnamed_174
Genes (49): DNAJA4 EPHX2 MATN2 IFIT1 TST METAP1D TET2 ZCCHC8 SCN3B COL28A1 SCARF2 AKR1B10 CLASP1 SLC16A1 MYOM2 AGR2 OMG ITGA6 GSTT2B RAB33A STX3 FN1 PRKG1 TACC3 GP2 SRPX SUMF1 IFIT3 MNDA CTF1 RANBP1 CORO1A KIR2DL3 RRP15 GSAP MKI67 TBL1X MTR SFTPA1 BMP4 FGF16 FOLH1 RELB AMIGO1 CPOX TSPAN15 CEP290 VCPKMT BTC

Column: mmc1.xlsx-ST8-Unnamed_175
Genes (45): RASA1 ZCCHC8 ATP6V1G2 TSPAN8 ATG4A CADPS TMOD4 TBL1X PFKFB2 CASQ2 MYO6 DNM1 AMIGO1 MMP1 BST1 ICA1 CLINT1 PGM2 IGFBP3 PRKD2 RELB CCL28 SCP2 FMR1 KLHL41 UNG LYPD3 CYTH3 KRT17 ZNF174 KITLG CA13 CD40LG NGFR MTR NRTN ITGAX PAIP2B SCARB1 LHPP TAP1 OMG SMOC2 KRT14 ERC2

Column: mmc1.xlsx-ST8-Unnamed_176
Genes (48): TRIM40 PPM1B KAZN MYL1 LAT2 GSTT2B RELB BCL7B CLINT1 SLC1A4 DUSP3 CD33 BRD3 PSMG4 DDI2 FGF2 NPPB ZCCHC8 AMPD3 PCDHB15 STEAP4 ANK2 ST3GAL1 IL10RA COL9A2 CCDC50 COL28A1 SCN3B CA9 EHD3 CLPS DTD1 PRR5 RILPL2 NFU1 CNTN1 MAP2K6 IFIT1 ATG4A TNFRSF6B SNAP23 C1RL NRTN TRIM5 EPHX2 ALMS1 STX6 NRGN

Column: mmc1.xlsx-ST8-Unnamed_177
Genes (46): CYTH3 SESTD1 NCF2 CNTN1 KLHL41 RAB3GAP1 DNM1 GBP4 MKI67 MTR CGN PIK3AP1 PSMG4 PCDHB15 RASA1 DNAJA4 COL28A1 GLT8D2 NENF RAB39B ZCCHC8 NFAT5 SLC12A2 GART MMP15 WASF3 MAP2K6 TSPAN8 FOXO1 S100A3 FUCA1 DOK1 CEP170 PDE5A KCNIP4 PCOLCE ERC2 PTPN6 SERPINA3 NDST1 MNDA TLR2 SPRY2 EPHX2 NGFR PER3

Column: mmc1.xlsx-ST8-Unnamed_178
Genes (48): DOK2 LILRA6 HSBP1 OSBPL2 FXYD5 GSTM4 ZBTB16 TOP1 IL2RG SLC16A1 SFRP4 EDIL3 ITGA6 VTA1 CD3E IL20RA OMD PRL HNF1A ATXN10 OPHN1 TINAGL1 MTHFSD ENPEP OMG FOXO3 CRYM SF3B4 SERPINA12 RGL2 DNM1 NOP56 AMY2B DNAJA4 PPP1R12B ERC2 KLHL41 SRC TSPAN8 RASA1 DUSP3 LYPLA2 TSPAN15 PPIE EPHX2 MNAT1 EPB41L5 ARG2

Column: mmc1.xlsx-ST8-Unnamed_179
Genes (45): IFIT1 SRC CSF1 CHL1 IGHMBP2 ICA1 EPHA10 BNIP2 GATA3 PCDHB15 ARG2 TSLP TP53BP1 GBP4 SH3GL3 SKAP2 LPP ATXN2 HRAS CEP350 AMIGO1 FOLH1 RELB SLC1A4 VASH1 SSH3 ANGPTL2 GSTT2B LYPD3 RGL2 FRMD4B CRNN HIP1 GRK5 PDE5A ITGA6 EHD3 ENPP6 MICALL2 CA13 ROBO4 MFAP3L KAZN CYB5A PGM2

Column: mmc1.xlsx-ST8-Unnamed_180
Genes (47): SRPX COL9A2 CLINT1 ITGB1BP1 KAZN KCNC4 BTC NRGN ITGB1BP2 VCAN SOX2 RAC3 EPB41L5 EPHX2 RRP15 ZCCHC8 NCF2 ATP6V1G2 LYAR OMG MTR DDX39A C1QA ATXN2 ALMS1 USP47 CASP1 SLC1A4 MDGA1 NOP56 EPCAM LRP2 RTN4IP1 ASPN GIPC3 REN NCS1 BATF CYTH3 NFATC1 ARHGAP5 PRG2 IL10 SERPINH1 RABEPK VCPKMT EFNB2

Column: mmc1.xlsx-ST8-Unnamed_181
Genes (49): ANK2 TPSD1 S100A3 KRT14 CPOX SCN3B RELB GRSF1 BLVRB PSMG4 ZCCHC8 COL6A3 ST8SIA1 MLLT1 BMP4 GBP4 PPP1R12B VCPKMT CYTH3 CARHSP1 CCDC50 PKN3 BST1 HSBP1 CCL28 SLC1A4 CNTN1 KCNIP4 SLC51B TAB2 LYAR CA9 SCP2 CASP7 LILRA6 ICAM5 SPINK8 DUSP3 ERC2 FZD8 YES1 MFAP3L DNAJC6 MANSC4 AHNAK2 MAP4K5 VAV3 GTF2IRD1 CA2

Column: mmc1.xlsx-ST8-Unnamed_182
Genes (48): SFRP1 NFKB2 BTC TFPI RASA1 ZCCHC8 GSTM4 SCARB1 CD33 NDST1 FGF2 ATXN10 FES MFAP3L PNMA2 DCDC2C PALM3 LYPD3 AFAP1 DUSP3 PARD3 MTR PRKCQ GTF2IRD1 CEP112 MAP2K6 VCPKMT GATA3 BST1 DNAJA4 ARHGEF5 ROBO4 CYTH3 S100A3 BGLAP CCL19 PKN3 HPCAL1 TSPAN1 GZMB SMPD3 KCNC4 FKBP7 MTSS1 ARHGEF10 KLHL41 TSC1 GLT8D2

Column: mmc1.xlsx-ST8-Unnamed_183
Genes (47): NAGA DOC2B HRAS WASF3 CNST TNNI3 FES CD3G DAPP1 AMPD3 TACC3 KAZN LPP ENPP6 ERC2 FAM3D ARTN KLHL41 PSMG3 BST1 MAP3K5 SH3BGRL2 GALNT3 MGLL MAEA MNDA GART SHD PPM1B CPXM2 PSMD9 PRKCQ RGL2 CCNE1 EPB41L5 RRP15 CYTL1 PTTG1 GSTT2B CHAC2 PSMG4 KCNC4 PAIP2B SLA2 KCNIP4 PFKFB2 NFAT5

Column: mmc1.xlsx-ST8-Unnamed_184
Genes (48): PAMR1 CXCL1 VCPKMT ZBTB16 PDP1 KCNIP4 FGF2 CLASP1 SV2A PIK3AP1 FOXO1 ST8SIA1 CDH17 PTTG1 IFIT1 PFKFB2 CSRP3 CLINT1 KRT14 MDGA1 CEP164 IL20RB CEP350 PRG2 KCNC4 PPP1R12B OMG SCGB1A1 SERPINA12 RGL2 LAT ANXA4 PLA2G4A WAS NOP56 SHD STX3 MATN3 RILP ITGAV CCL28 MCEE FKBP1B PARD3 SSB GBP4 RAB3GAP1 CD33
